Paper: PMC1508154
Gene lists read by software from the paper's tables and supplementary files (Rummagene). Names were converted to human gene symbols, whatever the organism studied; row order is not kept.

Column: 1471-2164-7-121-S7.xls-Human-OR
Caption: and specificity scores of 1 (79% in human and 91 % in mouse), (see **Additional file 7**)  Additional File 7The sensitivity and specificity scores for the probesets representing OR genes are available in Additional file 7  Click here for file
Genes (231): OR14A2, OR6T1, OR1M1, OR7A10, OR7C2, OR6C70, OR1R1, OR6V1, OR1J4, OR8B8, OR10H2, OR1K1, OR4E2, OR6M1, OR51S1, OR51V1, OR1L3, OR8B4, OR2M7, OR9H1, OR10AG1, OR2F2, OR13C2, OR8S1, OR56A5, OR1L6, OR5V1, OR51D1, OR5P2, OR51E2, OR6K6, OR5AS1, OR2T4, OR2AP1, OR6B3, OR8K5, OR2T12, OR14L1, OR5AR1, OR1F1, OR2B2, OR2T33, OR10R2, OR2J3, OR4K14, OR6B2, OR1L8, OR5K2, OR5AK2, OR2T6, OR2S2, OR5T3, OR10AD1, OR51I1, OR2M4, OR13C3, OR2A1, OR52K1, OR11A1, OR5B21, OR8D2, OR1B1, OR9I1, OR10G7, OR8J1, OR2Z1, OR10A3, OR2M3, OR1J2, OR5P3, OR13D1, OR2J2, OR51C1, OR52K2, OR12D2, OR2D3, OR4A5, OR14J1, OR52B4, OR5K1, OR7G2, OR51G1, OR2B6, OR10W1, OR1N2, OR7D2, OR11H1, OR4S1, OR8B3, OR2K2, OR1C1, OR2AE1, OR11L1, OR13C8, OR5L2, OR5H6, OR4D5, OR5W2, OR9G4, OR4X1, OR10G3, OR13A1, OR13C9, OR2H2, OR10K2, OR1Q1, OR2C3, OR5AP2, OR1G1, OR4C13, OR4F21, OR2W3, OR4F6, OR4C5, OR4M2, OR2W1, OR4Q3, OR2AG1, OR5I1, OR1N1, OR52B2, OR51A7, OR3A1, OR10V1, OR7C1, OR7A17, OR52N2, OR10Z1, OR6S1, OR3A3, OR2G3, OR52J3, OR51T1, OR11H6, OR5AN1, OR1I1, OR4F17, OR4K17, OR2I1, OR8D4, OR12D3, OR5A1, OR13F1, OR5B17, OR4C12, OR13J1, OR4D9, OR14K1, OR8H2, OR10A5, OR5H2, OR2AT4, OR6X1, OR10C1, OR5J2, OR8U3, OR1A1, OR9A2, OR7D4, OR10S1, OR5C1, OR2G2, OR6A2, OR8H3, OR10K1, OR13C4, OR7G3, OR5A2, OR5F1, OR4C11, OR52E1, OR4D10, OR2D2, OR10H3, OR5B12, OR4D1, OR2T11, OR4F15, OR6P1, OR14C36, OR4X2, OR10H1, OR6F1, OR8J3, OR10A6, OR10A7, OR10G6, OR3A2, OR56B2, OR52I1, OR2B3, OR1L1, OR52E8, OR52M1, OR2B11, OR52A5, OR10G2, OR1D2, OR52D1, OR52H1, OR4B1, OR56A3, OR1A2, OR10J1, OR51L1, OR6J1, OR52N5, OR9A4, OR13C5, OR51G2, OR9K2, OR51I2, OR2F1, OR10A4, OR2T10, OR1S1, OR1J1, OR11H7, OR5T2, OR4D2, OR2C1, OR1L4, OR10G4, OR2H1, OR51F2, OR4S2, OR2T1, OR5M11, OR6Q1, OR11G2, OR5AU1

Column: 1471-2164-7-121-S1.xls-Human-Human_OR_genes_expressed_in_GeneAtlas2
Caption: present evidence for the expression of 371 human ORs and 697 mouse ORs (see **Additional file 1**)  Additional File 1A list of the ORs found to be expressed is provided in Additional file 1  Click here for file
Genes (164): OR2M7, OR10G7, OR1S1, OR10C1, OR52D1, OR2B3, OR51G1, OR3A3, OR6S1, OR4C11, OR5AS1, OR2H1, OR13F1, OR13C3, OR6V1, OR5A2, OR6K6, OR11H6, OR1J1, OR5C1, OR5B17, OR7G3, OR1I1, OR8K5, OR8B4, OR2AG1, OR2S2, OR1N1, OR8B8, OR5T2, OR51C1, OR2D2, OR11G2, OR1L3, OR1J4, OR1L4, OR51L1, OR2H2, OR51V1, OR10AD1, OR3A2, OR8D2, OR10R2, OR5H6, OR51A7, OR4D2, OR52H1, OR51G2, OR1L8, OR5AU1, OR2T4, OR8U3, OR6F1, OR5V1, OR10AG1, OR5P3, OR1L1, OR6J1, OR12D3, OR5B12, OR52M1, OR13D1, OR7A17, OR8J3, OR2AP1, OR6Q1, OR5M11, OR14K1, OR2M3, OR4K14, OR52E8, OR5F1, OR4D9, OR52E1, OR13C8, OR56A5, OR52J3, OR2T10, OR52B2, OR9G4, OR52N2, OR14A2, OR2C1, OR9A4, OR4X2, OR5A1, OR5AP2, OR5W2, OR12D2, OR10A5, OR14C36, OR1J2, OR52B4, OR5AN1, OR5P2, OR2T11, OR2M4, OR4B1, OR4C5, OR4S2, OR13J1, OR2W1, OR52N5, OR4X1, OR51I2, OR1Q1, OR9H1, OR2T6, OR4K17, OR5AR1, OR6P1, OR11H7, OR1C1, OR4E2, OR10J1, OR7D2, OR1B1, OR4F6, OR51F2, OR10H3, OR9K2, OR14L1, OR10Z1, OR2D3, OR52A5, OR14J1, OR2AE1, OR1N2, OR2B2, OR5I1, OR8D4, OR52K2, OR10G2, OR2K2, OR4Q3, OR8S1, OR10A7, OR10W1, OR56B2, OR5H2, OR9I1, OR10K2, OR4D1, OR51D1, OR2T1, OR10A4, OR51T1, OR7G2, OR10H1, OR4A5, OR2AT4, OR10V1, OR56A3, OR5J2, OR2G3, OR13C4, OR52K1, OR2F2, OR7C1, OR5B21, OR2B6, OR6B2, OR1F1, OR1D2

Column: 1471-2164-7-121-S1.xls-Human-in_GeneNote
Genes (15): OR1K1, OR7E24, OR2F2, OR2H1, OR7C1, OR2H2, OR5I1, OR2A4, OR1E1, OR51E1, OR10H3, OR2I1, OR2B6, OR2J2, OR51E2
